Paper: PMC5923262 (part 1 of 3)
Source: Rummagene, which extracts columns of genes from supplementary tables. Genes are given as human symbols even where the study used another organism, and not in the table's order.

Column: 41467_2018_4081_MOESM7_ESM.xlsx-Sheet1-Unnamed_1
Caption: was also employed to globally analyze protein N-glycosylation in HEK 293T and Jurkat cells; 30**5**  Supplementary Data 5
Genes (931): AARS1, ABCA1, ABCA2, ABCA5, ABCA7, ABCC1, ABHD10, ABHD14A, ACE, ACLY, ACP2, ACVR1, ADA2, ADAM10, ADAM15, ADAM17, ADAM22, ADAM9, ADGRA2, ADGRA3, ADGRE2, ADGRG1, ADGRL1, AEBP1, AGFG1, AGPAT1, AGRN, ALCAM, ALG12, ALG9, ANGPTL7, ANO6, AOAH, APLP2, APMAP, APP, ARFGAP3, ARHGEF6, ARSB, ARSK, ASAH1, ASIC1, ASPH, ATAD1, ATF6, ATF6B, ATG9A, ATP1B1, ATP1B2, ATP1B3, ATP6AP1, ATP6V0A1, ATP6V0A2, ATP6V0E1, ATRAID, ATRN, ATRNL1, B3GALNT2, B3GLCT, B3GNT2, B4GALT3, B4GALT5, B4GALT6, BCAM, BCHE, BGN, BMP1, BMPR2, BPNT2, BRD8, BSCL2, BSG, BST1, BST2, BTD, BTN2A1, BTN2A2, BTN3A3, C1RL, C1orf159, C6orf89, CA11, CACHD1, CACNA2D2, CADM1, CALCRL, CALR, CANT1, CASD1, CCDC134, CD109, CD151, CD164, CD1A, CD1B, CD1C, CD1D, CD1E, CD2, CD226, CD244, CD27, CD274, CD276, CD28, CD34, CD37, CD38, CD3D, CD3G, CD4, CD46, CD47, CD48, CD5, CD53, CD55, CD58, CD59, CD6, CD63, CD68, CD69, CD7, CD70, CD72, CD79A, CD82, CD83, CD96, CDC50A, CDC5L, CDH13, CDH2, CDH4, CDHR1, CDKN2AIP, CDON, CDS2, CEACAM1, CELSR2, CEMIP2, CERCAM, CERS5, CERS6, CES3, CHPF, CHPF2, CHRNA3, CHRNA5, CHST10, CHST11, CHST12, CHST14, CHST2, CHST7, CHSY1, CLCN3, CLCN5, CLDND1, CLN3, CLN5, CLPTM1, CLPTM1L, CLSTN3, CLU, CNN2, CNNM2, CNNM3, CNNM4, CNOT3, CNPY3, CNR2, COCH, COL1A1, COL6A2, COLGALT1, CPD, CPVL, CPXM1, CR2, CRB1, CREB3, CREB3L2, CREG1, CRELD1, CRELD2, CRTAP, CSGALNACT2, CST7, CTBS, CTSA, CTSB, CTSC, CTSF, CTSV, CTSW, CXADR, DAG1, DCAF8, DCBLD1, DCBLD2, DCN, DCP1B, DGCR2, DISP1, DISP2, DLD, DNAJB11, DNASE2, DPEP2, DPP10, DPP7, DPY19L3, DPY19L4, DRAXIN, DSG2, DST, ECE1, EDEM1, EDEM3, EEF1A1, EFCAB14, EFNA1, EFNA3, EFNA4, EFNB1, EGFR, EIF2AK3, ELAPOR1, ELAPOR2, ELOC, EMB, EMC1, EMC10, EMD, EMID1, EML4, EMP3, ENPP1, ENPP4, ENTPD5, ENTPD7, EPC1, EPHA2, EPHA3, EPHB2, EPHB6, EQTN, ERAP1, ERAP2, ERGIC2, ERLEC1, ERMP1, ERN1, ERO1A, ERO1B, EVI2A, EVI2B, EXOC4, EXT1, EXT2, EXTL2, EXTL3, F5, FAM171A2, FAM174A, FAM234A, FAM234B, FAS, FAT1, FBLN1, FBLN2, FCGRT, FGFR1, FGFR4, FGFRL1, FICD, FKBP10, FKBP14, FKBP7, FKRP, FLNA, FLT1, FN1, FOXJ3, FOXK2, FOXRED2, FREM2, FRRS1, FRS2, FSTL1, FUCA1, FUCA2, FURIN, FUT4, GAA, GABBR1, GALNS, GALNT1, GALNT10, GALNT3, GANAB, GAPDH, GASK1A, GBA1, GCNT1, GCNT4, GDE1, GDPD5, GFRA1, GGH, GGT1, GGT7, GIGYF2, GINM1, GLA, GLB1, GLB1L, GLB1L3, GLCE, GLG1, GLMP, GLRB, GLT8D1, GM2A, GNPTAB, GNPTG, GNS, GOLGA5, GOLM1, GOLM2, GPC1, GPLD1, GPNMB, GPR107, GPR174, GPR180, GRID1, GRN, GTF2I, GUSB, GXYLT1, GXYLT2, GZMA, H6PD, HEG1, HEXA, HEXB, HGSNAT, HHIP, HLA-A, HLA-B, HLA-C, HLA-DRB1, HLA-E, HLA-F, HMGCR, HNRNPK, HP1BP3, HPX, HS2ST1, HS6ST1, HSP90AB1, HSP90B1, HSPA13, HSPA8, HYAL2, HYCC1, HYOU1, ICAM1, ICAM2, ICAM3, ICAM4, ICAM5, ICOSLG, IDS, IDUA, IFNAR1, IFNAR2, IFNGR1, IGBP1, IGF1R, IGF2R, IGSF3, IGSF8, IGSF9, IKBIP, IKZF3, IL10RB, IL17RA, IL18BP, IL1RAP, IL2RG, IL4R, IL6ST, IL9R, ILDR2, INSR, INTS12, IPO5, ITFG1, ITGA1, ITGA2, ITGA3, ITGA4, ITGA5, ITGA6, ITGAL, ITGAV, ITGB1, ITGB2, ITGB3, ITGB4, ITGB7, ITM2B, ITPR1, JADE2, JAG2, JAM2, JAM3, JMJD1C, JMJD8, JPT1, KCNA3, KCNH2, KCNMB4, KIAA0319L, KIAA1549, KIAA2013, KIR3DL2, KIRREL1, KIRREL2, KIT, KREMEN1, L1CAM, L2HGDH, LAIR1, LAMA1, LAMA5, LAMB1, LAMC1, LAMP1, LAMP2, LAMP3, LAT, LCAT, LCP2, LDLR, LEMD2, LEMD3, LEPR, LGALS3BP, LGMN, LIPA, LMAN2, LMAN2L, LMBRD1, LMF1, LMF2, LMLN, LNPEP, LRFN4, LRIG1, LRIG2, LRP1, LRP11, LRP12, LRP4, LRP5, LRP6, LRP8, LRPAP1, LRRC38, LRRC4B, LRRC8A, LRRC8B, LRRC8C, LRRC8E, LRRN1, LSAMP, LTBP1, LTBP4, LY9, M6PR, MAGT1, MAN2A1, MAN2A2, MAN2B1, MAN2B2, MANBA, MAP2K1, MAP4K4, MASP1, MAST4, MAVS, MBP, MBTPS1, MBTPS2, MCAM, MCOLN1, MEGF6, MEGF8, MEGF9, MELTF, MERTK, METTL9, MFAP4, MFGE8, MFNG, MGAT2, MGAT4A, MGAT4B, MGAT5, MGAT5B, MIA3, MICA, MICAL1, MICB, MINPP1, MME, MMP16, MOGS, MPPE1, MPZL1, MRC2, MSMO1, MYO7B, MYORG, MYRF, NAGA, NAGLU, NAGPA, NBL1, NCAM1, NCEH1, NCOR2, NCR3LG1, NCSTN, NDST1, NDST2, NECTIN1, NEMP1, NEO1, NEU1, NFE2L3, NHLRC3, NIPA1, NOMO3, NOP56, NOTCH1, NOTCH2, NOTCH3, NPC1, NPC2, NPTN, NPTXR, NRP1, NRP2, NRROS, NT5E, NTRK1, NUDCD2, NUDT9, NUP153, NUP210, NUP214, NXPE3, OCIAD1, OGFOD3, OLFM2, OSTM1, P2RX4, P2RX7, P2RY8, P3H1, P3H4, P4HA1, PACC1, PAFAH1B1, PANX1, PBXIP1, PCDH9, PCSK7, PCYOX1, PCYOX1L, PDGFC, PDXDC1, PECAM1, PEMT, PEX14, PFN1, PGAP1, PGAP3, PGAP6, PHF21A, PI16, PIEZO1, PIEZO2, PIGG, PIGN, PIGO, PIGS, PIGT, PIGX, PIK3IP1, PIK3R1, PILRA, PIN1, PKD1, PKD2, PLA2G15, PLAT, PLAUR, PLBD2, PLD3, PLOD1, PLOD2, PLOD3, PLXNA1, PLXNB1, PLXNB2, PLXNC1, PLXND1, PODXL, POFUT1, POFUT2, POFUT3, POGLUT1, POGLUT2, POMGNT2, POMK, POMT1, POMT2, PON1, POTEA, PPIA, PPIB, PPM1L, PPT1, PPT2, PRCP, PRDM6, PRF1, PRKCSH, PRNP, PRPF8, PRPSAP2, PSAP, PTCH1, PTDSS2, PTGER3, PTK7, PTPRA, PTPRC, PTPRF, PTPRJ, PTPRK, PTPRQ, PTPRS, PTPRU, PTTG1IP, PUM1, PVR, PXDN, PXYLP1, QSOX1, QSOX2, RAET1G, RAET1L, RB1, RBBP4, RBBP7, RCC2, RCN1, RCOR3, RECK, RGL1, RGMA, RGMB, RGPD3, RNASE6, RNASET2, RNF122, RNF13, RNF130, RNF149, ROR2, RP1, RPL9, RPN1, RPN2, RTN4R, RTN4RL1, RTN4RL2, RUBCN, RXYLT1, SAXO6, SCAF11, SCAP, SCARB1, SCARB2, SCPEP1, SCUBE1, SDK2, SEL1L, SEL1L3, SELENON, SELL, SELPLG, SEMA4A, SEMA4B, SEMA4C, SEMA4D, SEMA4F, SEMA4G, SEMA7A, SERINC3, SERPINB2, SERPINF1, SERPINI1, SEZ6L2, SGCB, SGSH, SH3KBP1, SIAE, SIDT2, SIGLEC6, SIL1, SIRPA, SIRPB1, SIRPG, SKIC3, SLAIN2, SLAMF6, SLC11A2, SLC12A4, SLC12A6, SLC12A7, SLC12A9, SLC15A4, SLC17A5, SLC1A4, SLC1A5, SLC22A5, SLC26A2, SLC29A1, SLC29A4, SLC2A1, SLC2A13, SLC2A4, SLC35A5, SLC36A4, SLC39A10, SLC39A14, SLC39A6, SLC39A8, SLC3A2, SLC43A3, SLC44A1, SLC44A2, SLC44A5, SLC45A4, SLC4A7, SLC4A8, SLC6A6, SLC7A1, SLC8B1, SLC9A6, SLC9A7, SLCO3A1, SLCO4A1, SLIT1, SLIT2, SMARCC1, SMC6, SMO, SMPD1, SORL1, SORT1, SPARC, SPCS3, SPINK2, SPINT2, SPN, SPOCK2, SPPL2A, SPPL2B, SPRING1, SRC, SRPRA, SSR1, SSR2, ST3GAL1, ST3GAL3, ST3GAL4, ST3GAL5, ST3GAL6, ST8SIA4, ST8SIA6, STIM1, STS, STT3A, STT3B, SUCO, SUMF1, SUN1, SUN2, SUSD1, SV2A, SYPL1, SZRD1, TCF12, TCTN2, TCTN3, TECTA, TFRC, TGFB1, TGFBR2, TGOLN2, THBS1, THY1, TICAM2, TIMP1, TLE3, TLE4, TLR3, TLR7, TLR9, TM2D1, TM2D3, TM9SF1, TM9SF3, TMC7, TMED4, TMED9, TMEFF1, TMEM106B, TMEM106C, TMEM131, TMEM131L, TMEM132A, TMEM179B, TMEM181, TMEM219, TMEM231, TMEM245, TMEM248, TMEM259, TMEM63A, TMEM63C, TMEM67, TMEM87A, TMEM87B, TMEM9, TMIGD2, TMTC3, TMTC4, TMUB1, TMX3, TMX4, TNFRSF14, TNFRSF1A, TNFRSF21, TNFRSF4, TNFRSF8, TOPBP1, TOR1A, TOR1AIP1, TOR1AIP2, TOR1B, TOR2A, TOR3A, TP53I13, TPBG, TPP1, TPST2, TRAT1, TRIM13, TRPM2, TSHR, TSPAN13, TSPAN14, TSPAN15, TSPAN2, TSPAN3, TSPAN33, TSPAN4, TSPAN7, TSPAN9, TTC17, TTYH3, TUBA1B, TUSC3, TWSG1, TXNDC11, TXNDC15, TXNDC16, TXNDC5, TYRO3, U2SURP, UBAP2L, UBQLN1, UBXN4, UGGT1, ULBP2, UNC5C, UST, VAMP5, VIM, VIPR2, VLDLR, VPS37B, VSIG10, VSIR, VTN, VWDE, WAPL, WBP1, WDR54, WDTC1, XAF1, XRCC6, YME1L1, YTHDF3, ZAP70, ZC3HAV1, ZMYM3, ZNF207, ZNF841, ZWILCH

Column: 41467_2018_4081_MOESM5_ESM.xlsx-MCF7_01-Unnamed_1
Caption: sites on 1127 proteins (different isoforms are not counted) in one experiment (Supplementary Data **3a**)  Supplementary Data 3
Genes (1116): A2ML1, A4GALT, AARS1, ABCA1, ABCA12, ABCA2, ABCA3, ABCA5, ABCA7, ABCC4, ABCG2, ABHD12, ABHD14A, ACE, ACE2, ACHE, ACKR3, ACP2, ACP3, ACVR1, ACVR2A, ADAM10, ADAM15, ADAM17, ADAM22, ADAM23, ADAM9, ADAMTS19, ADAMTS7, ADGRA3, ADGRE2, ADGRF4, ADGRG1, ADGRG6, ADGRL1, ADGRL2, ADGRV1, ADORA1, ADPRM, ADRA2C, AGRN, ALCAM, ALG12, ALG9, AMIGO1, AMIGO2, AMIGO3, ANGPTL4, ANKRD17, ANO6, ANO9, ANPEP, ANTXR1, APCDD1, APLP2, APMAP, APOD, APP, AREG, ARID1A, ARSB, ARSD, ARSK, ASAH1, ASPH, ASTN2, ATAD1, ATF6, ATF6B, ATG9A, ATP1B1, ATP1B3, ATP6AP1, ATP6V0A1, ATP6V0A2, ATP6V0E1, ATRAID, ATRN, ATXN7, ATXN7L3, AZGP1, B3GALNT1, B3GNT2, B3GNT4, B3GNT5, B4GALNT1, B4GALT3, B4GALT4, B4GALT5, BACE1, BAMBI, BAZ2A, BCAM, BMI1, BMP1, BMP7, BMP8B, BMPER, BMPR2, BPIFB1, BPNT2, BSCL2, BSG, BST2, BTD, BTN2A1, C11orf24, C19orf38, C1GALT1C1, C1QTNF6, C1RL, C1orf159, C3, CA11, CA12, CABS1, CACHD1, CACNA1H, CACNA2D1, CACNA2D2, CADM1, CADM4, CALCR, CALR, CALU, CANT1, CASD1, CCSER1, CD109, CD14, CD151, CD164, CD177, CD22, CD276, CD44, CD46, CD47, CD55, CD58, CD59, CD63, CD68, CD79B, CD82, CD83, CD9, CDC50A, CDC50B, CDC5L, CDH1, CDH11, CDH12, CDH5, CDON, CDS2, CEACAM1, CEACAM19, CEACAM5, CEACAM6, CELF4, CELSR1, CELSR2, CELSR3, CEMIP2, CEP85, CERCAM, CERS2, CERS5, CERS6, CFB, CHPF2, CHRNA5, CHST1, CHST10, CHST12, CHST14, CHST15, CHST7, CHSY1, CHSY3, CILP2, CLCA2, CLCN2, CLCN3, CLCN5, CLDND1, CLIC1, CLN3, CLN5, CLPTM1, CLPTM1L, CLSTN3, CLU, CNNM1, CNNM2, CNNM3, CNNM4, CNOT2, CNPY3, COCH, COL12A1, COL18A1, COL1A1, COL21A1, COL2A1, COL4A5, COL5A1, COL6A1, COL6A2, COL6A6, COLGALT1, COX6A1, CP, CPD, CPE, CPM, CPQ, CREB3, CREB3L2, CREG1, CRELD1, CRELD2, CRIM1, CRLF1, CRTAP, CSPG5, CTBS, CTRL, CTSA, CTSB, CTSC, CTSF, CTSH, CTSL, CTSV, CTSZ, CXCL16, DAG1, DCBLD1, DCBLD2, DCLRE1A, DCP1B, DGCR2, DHODH, DISP1, DLD, DLL1, DNAJB1, DNAJB11, DNASE1L1, DNASE2, DNER, DOCK8, DPP3, DPP4, DPP7, DPY19L3, DPY19L4, DSC2, DSG2, DSPP, ECE1, EDA2R, EDEM1, EDEM3, EEF1A1, EFCAB14, EFNA1, EFNA3, EFNA4, EFNA5, EFNB1, EFNB2, EFNB3, EFR3A, EGFR, EIF2AK3, ELAPOR1, ELAPOR2, ELFN1, ELFN2, ELP2, EMB, EMC1, EMC10, EMID1, EML3, EML4, ENDOD1, ENPP1, ENPP4, ENPP5, ENTPD1, ENTPD2, ENTPD5, ENTPD7, ENTPD8, EOGT, EPCAM, EPHA1, EPHA3, EPHA4, EPHB2, EPHB3, EPHB4, EPS15L1, ERAP1, ERBB2, ERBB3, ERBB4, ERGIC2, ERLEC1, ERMP1, ERO1A, ERO1B, ERV3-1, ESAM, EXT1, EXT2, EXTL2, EXTL3, F3, F5, FAM171A2, FAM171B, FAM174A, FAM20B, FAM20C, FAM217A, FAM234A, FAM234B, FARP1, FAS, FAT1, FAT4, FBLN1, FBN1, FEM1B, FGFR1, FGFR2, FGFR3, FGFR4, FGFRL1, FICD, FKBP10, FKBP14, FKBP7, FKBP9, FLRT3, FLT3, FN1, FNDC10, FOLR1, FOXRED2, FRAS1, FREM2, FRRS1, FSTL3, FUCA1, FUCA2, FUT4, FUT9, FZD1, FZD2, FZD3, FZD4, FZD6, GAA, GABBR2, GABRA1, GALC, GALNS, GALNT1, GALNT10, GALNT3, GALNT4, GALNT6, GANAB, GARRE1, GAS6, GASK1B, GBA1, GCNT1, GDE1, GDF15, GDPD5, GFRA1, GFRA3, GGCX, GGH, GGT1, GGT7, GID4, GIGYF2, GINM1, GLA, GLB1, GLB1L, GLCE, GLG1, GLMP, GLT8D1, GM2A, GNAS, GNPTAB, GNPTG, GNS, GOLIM4, GOLM1, GOLM2, GP2, GPC1, GPC4, GPNMB, GPR107, GPR108, GPR180, GPR39, GPR87, GRIK2, GRIK3, GRM4, GRN, GTF2I, GUSB, GXYLT1, GXYLT2, H2AB1, H6PD, HEG1, HEXA, HEXB, HFE, HGSNAT, HLA-A, HLA-B, HLA-C, HLA-DQB2, HLA-DRA, HLA-DRB1, HLA-DRB5, HLA-E, HLA-F, HMCN1, HMGB1, HMGCR, HNRNPH1, HP, HPSE, HPX, HS2ST1, HS6ST1, HS6ST2, HSP90AB1, HSP90B1, HSPA13, HSPG2, HYAL2, HYOU1, ICAM1, ICAM5, ICOSLG, IDS, IDUA, IFNAR1, IFNAR2, IFNGR1, IGF1R, IGF2R, IGFBP3, IGSF1, IGSF3, IGSF8, IGSF9, IGSF9B, IKBIP, IL10RB, IL13RA1, IL17RA, IL17RB, IL17RC, IL1RAP, IL27RA, IL4R, IL6R, IL6ST, ILF3, IMPG2, INHBB, INSR, ITCH, ITFG1, ITGA1, ITGA2, ITGA3, ITGA5, ITGA6, ITGA7, ITGAV, ITGB1, ITGB2, ITGB4, ITGB5, ITGB6, ITGB8, ITM2B, JAG1, JAM2, JCHAIN, JKAMP, JMJD1C, KIAA0319, KIAA0319L, KIAA1549, KIT, KITLG, KLK11, KLK12, KLK6, KLRG2, KREMEN1, L1CAM, LAMA3, LAMA5, LAMB1, LAMB2, LAMB3, LAMC1, LAMC2, LAMP1, LAMP2, LAMP3, LARGE1, LARGE2, LCAT, LCN2, LDLR, LEMD2, LEMD3, LFNG, LGALS3BP, LGMN, LGR4, LIFR, LINGO1, LINGO3, LIPA, LMAN2, LMAN2L, LMF2, LMOD2, LNPEP, LOX, LOXL2, LRFN1, LRFN3, LRIF1, LRIG1, LRIG2, LRIG3, LRP1, LRP10, LRP11, LRP12, LRP1B, LRP4, LRP5, LRP6, LRP8, LRPAP1, LRRC15, LRRC24, LRRC4B, LRRC7, LRRC8A, LRRC8B, LRRC8E, LSS, LTBP1, LTBP2, LTBP3, LTBP4, LTBR, LUM, LYPD3, LYPD6B, M6PR, MAGT1, MAN1A1, MAN2A1, MAN2A2, MAN2B1, MAN2B2, MANBA, MAP2K1, MAVS, MBTPS1, MBTPS2, MCOLN1, MEGF6, MEGF8, MEGF9, MELTF, MET, METTL9, MFAP3L, MFAP4, MFGE8, MFSD6, MGAT3, MGAT4B, MGAT5, MIA3, MICA, MICB, MINPP1, MME, MMP13, MMP15, MMP16, MOGS, MPZL1, MPZL2, MPZL3, MR1, MRC2, MST1R, MUC16, MUC5B, MYORG, NAAA, NAALADL2, NABP2, NAGA, NAGLU, NAGPA, NBL1, NCAM2, NCEH1, NCR3LG1, NCSTN, NECTIN1, NECTIN2, NECTIN4, NEGR1, NEK5, NEMP1, NEO1, NEU1, NFASC, NFE2L3, NHLRC3, NID2, NMB, NOL8, NOMO3, NOTCH1, NOTCH2, NOTCH3, NPC1, NPTN, NPTXR, NRCAM, NRP1, NSUN2, NT5E, NTN4, NUDT9, NUP210, NUP214, NXPE3, NXPH4, OGDH, OGFOD3, OLFM1, OLFM2, OLFML2A, OLFML3, OS9, OSMR, OSTM1, P2RX4, P2RY14, P3H1, P3H4, P4HA1, P4HA2, P4HTM, PACC1, PAK2, PANX1, PBXIP1, PCDH1, PCDH15, PCDH19, PCDH7, PCDH9, PCDHA11, PCDHA13, PCDHB3, PCDHB5, PCDHGB4, PCDHGB5, PCDHGC3, PCSK2, PCSK6, PCSK7, PCYOX1, PEMT, PGAP1, PGAP3, PGAP6, PHB1, PIEZO1, PIGG, PIGN, PIGO, PIGS, PIGT, PIGX, PIK3IP1, PIP, PKD1, PKD2, PKP2, PLA2G10, PLA2G15, PLAUR, PLBD1, PLBD2, PLD3, PLOD1, PLOD2, PLOD3, PLPP1, PLPP2, PLPP3, PLXDC2, PLXNA1, PLXNA2, PLXNA3, PLXNB1, PLXNB2, PLXNB3, PLXND1, PMEPA1, PODXL, PODXL2, POFUT1, POFUT2, POFUT3, POFUT4, POGLUT1, POGLUT2, POGLUT3, POMGNT2, POMK, POMT1, POMT2, PON2, PPIA, PPIB, PPIC, PPID, PPM1L, PPP1R12B, PPT1, PPT2, PRCP, PRKCSH, PRKD3, PRLR, PRNP, PROCR, PROM2, PRSS22, PRSS23, PRSS8, PRTG, PSAP, PSAPL1, PSG1, PSG4, PSG5, PSG9, PTBP1, PTGFRN, PTK7, PTPRF, PTPRG, PTPRH, PTPRJ, PTPRK, PTPRS, PTPRU, PTTG1IP, PUM1, PVR, PXDN, PXYLP1, PYGB, QPCT, QSOX1, QSOX2, RAET1G, RAET1L, RAMP3, RBBP4, RCN1, RDH11, RECK, RET, RFNG, RGMB, RHBDF1, RHBDF2, RNASET2, RNF122, RNF13, RNF130, RNF149, RNF43, ROBO1, RPN1, RPN2, RTN4R, RTN4RL1, RTN4RL2, RXYLT1, SCAP, SCARA3, SCARA5, SCARB1, SCARB2, SCMH1, SCN1B, SCNN1A, SCPEP1, SCUBE2, SDK1, SDK2, SEL1L, SEL1L3, SELENON, SELL, SEMA3C, SEMA3E, SEMA3F, SEMA4A, SEMA4B, SEMA4C, SEMA4D, SEMA4F, SEMA5A, SEMA7A, SERINC3, SERPINA1, SERPINA3, SERPINF1, SERPINH1, SEZ6L2, SGCB, SGCE, SGSH, SHH, SHISA9, SIAE, SIDT1, SIDT2, SIL1, SIRPA, SLC11A2, SLC12A2, SLC12A4, SLC12A5, SLC12A6, SLC12A7, SLC12A9, SLC15A4, SLC1A1, SLC1A5, SLC22A5, SLC24A1, SLC24A3, SLC26A2, SLC28A3, SLC29A1, SLC2A1, SLC2A13, SLC2A4, SLC35A5, SLC36A4, SLC37A1, SLC37A3, SLC38A1, SLC38A6, SLC39A10, SLC39A14, SLC39A6, SLC39A8, SLC3A1, SLC3A2, SLC44A1, SLC44A2, SLC44A5, SLC45A4, SLC46A1, SLC4A10, SLC4A7, SLC4A8, SLC5A3, SLC5A5, SLC6A14, SLC6A6, SLC6A8, SLC7A1, SLC7A2, SLC8B1, SLC9A1, SLC9A6, SLC9A7, SLC9D1, SLCO3A1, SLCO4A1, SLCO4C1, SLITRK4, SLITRK6, SMPD1, SMPDL3A, SMPDL3B, SNED1, SORCS1, SORCS2, SORL1, SORT1, SOX2, SOX9, SPATA16, SPINT1, SPINT2, SPPL2A, SPPL2B, SPRING1, SRPRA, SSR1, SSR2, ST14, ST3GAL1, ST3GAL4, ST3GAL5, ST6GALNAC2, ST6GALNAC6, ST8SIA4, ST8SIA6, STAB2, STC1, STC2, STIM1, STOM, STS, STT3A, STT3B, SUCO, SULF1, SULF2, SUMF1, SUMF2, SUN1, SUN2, SUSD1, SUSD2, SYPL1, SZRD1, TACSTD2, TAF1, TANC2, TBL2, TCTN1, TCTN2, TCTN3, TENM2, TENM4, TET2, TFPI, TFPI2, TFRC, TGFB1, TGFB2, TGFB3, TGFBR2, TGFBR3, TGOLN2, THBD, THBS1, THBS3, THRAP3, THSD4, TICAM2, TIMP1, TKT, TLE3, TLR2, TM2D1, TM2D3, TM9SF1, TM9SF3, TMC7, TMED4, TMED9, TMEM131, TMEM131L, TMEM132A, TMEM178B, TMEM179B, TMEM181, TMEM219, TMEM231, TMEM245, TMEM248, TMEM25, TMEM259, TMEM26, TMEM59, TMEM62, TMEM63A, TMEM63B, TMEM63C, TMEM64, TMEM87A, TMEM87B, TMEM9, TMPO, TMPRSS13, TMPRSS2, TMPRSS4, TMTC3, TMUB2, TMX3, TMX4, TNFRSF10A, TNFRSF10C, TNFRSF11A, TNFRSF11B, TNFRSF19, TNFRSF1A, TNFRSF21, TOR1A, TOR1AIP1, TOR1AIP2, TOR1B, TOR2A, TOR3A, TP53I13, TP63, TPBG, TPCN1, TPP1, TPST1, TPT1, TRAM2, TRIM13, TRIM28, TRPV4, TSKU, TSPAN1, TSPAN13, TSPAN15, TSPAN3, TSPAN31, TSPAN33, TSPAN9, TTC17, TTYH3, TUBB, TUSC3, TWSG1, TXNDC11, TXNDC15, TXNDC16, TXNDC5, TYMP, TYRO3, TYRP1, UGGT1, UGGT2, UGT1A9, UGT2B15, UGT8, ULBP2, ULBP3, UNC5B, UNC5C, UPK3BL1, UQCRC2, UST, VASN, VIPR1, VIPR2, VSIG10, VTN, VWA1, VWA7, WBP1, WDR54, WFDC2, WFS1, WNT11, WNT3A, WNT4, WNT7B, XRCC6, XRN1, YIPF3, ZNF281, ZNF598

Column: 41467_2018_4081_MOESM5_ESM.xlsx-MCF7_02-Unnamed_1
Caption: sites on 1127 proteins (different isoforms are not counted) in one experiment (Supplementary Data **3a**)  Supplementary Data 3
Genes (1146): A2ML1, AARS1, ABCA1, ABCA12, ABCA2, ABCA3, ABCA5, ABCA7, ABCB6, ABCG2, ABHD10, ABHD14A, ACE, ACE2, ACHE, ACKR3, ACP2, ACP3, ACVR1, ACVR2A, ADAM10, ADAM15, ADAM17, ADAM22, ADAM29, ADAM9, ADAMTS19, ADGRA2, ADGRA3, ADGRE2, ADGRF4, ADGRG1, ADGRG6, ADGRL1, ADGRL2, ADGRV1, ADORA1, ADRA2C, AGRN, ALCAM, ALG12, AMIGO1, AMIGO2, AMIGO3, ANGPTL4, ANKRD17, ANO6, ANO9, ANPEP, ANTXR1, APCDD1, APLP1, APLP2, APMAP, APOD, APP, AQR, AREG, ARID1B, ARSB, ARSD, ARSK, ART4, ASAH1, ASIC1, ASPH, ASTN2, ATAD1, ATF6, ATF6B, ATG9A, ATP1B1, ATP1B3, ATP6AP1, ATP6V0A1, ATP6V0A2, ATP6V0E1, ATRAID, ATRN, ATRNL1, AZGP1, B3GALNT1, B3GNT2, B3GNT4, B3GNT5, B4GALNT1, B4GALNT4, B4GALT2, B4GALT3, B4GALT4, B4GALT5, B4GALT7, BACE1, BACE2, BAMBI, BCAM, BMP1, BMP7, BMP8B, BMPER, BMPR2, BOLA1, BPIFB1, BPNT2, BSCL2, BSG, BST2, BTD, BTN2A1, BTN2A2, C11orf24, C18orf54, C19orf38, C1GALT1C1, C1RL, C1orf159, C3, C6orf89, CA11, CA12, CACHD1, CACNA1C, CACNA1H, CACNA2D1, CACNA2D2, CADM1, CADM4, CALCR, CALR, CALU, CANT1, CASD1, CCDC126, CCDC181, CD109, CD14, CD151, CD164, CD164L2, CD177, CD276, CD44, CD46, CD47, CD55, CD58, CD59, CD63, CD68, CD74, CD82, CD83, CD9, CDC50A, CDC50B, CDC5L, CDH1, CDH11, CDH13, CDH3, CDH5, CDKN2AIP, CDON, CEACAM1, CEACAM19, CEACAM5, CEACAM6, CELSR1, CELSR2, CELSR3, CEMIP, CEMIP2, CERCAM, CERS2, CERS5, CERS6, CFB, CHPF, CHPF2, CHRNA5, CHST1, CHST10, CHST12, CHST14, CHST15, CHST7, CHSY1, CHSY3, CILP2, CIT, CLCA2, CLCN2, CLCN3, CLCN5, CLDN12, CLDND1, CLN3, CLN5, CLPTM1, CLPTM1L, CLSTN2, CLSTN3, CLU, CNNM1, CNNM2, CNNM3, CNNM4, CNPY3, CNTFR, COCH, COL18A1, COL21A1, COL2A1, COL5A1, COL6A1, COL6A2, COL6A6, COLEC12, COLGALT1, CP, CPD, CPE, CPM, CPQ, CREB3, CREG1, CRELD1, CRELD2, CRIM1, CRLF1, CRTAP, CSF1, CTBS, CTSA, CTSB, CTSC, CTSF, CTSH, CTSL, CTSV, CTSZ, CXCL16, DACH2, DAG1, DCBLD1, DCBLD2, DDX41, DECR2, DGCR2, DHODH, DIPK1A, DLD, DLL1, DNAJB1, DNASE1L1, DNASE2, DPAGT1, DPP4, DPP7, DPY19L3, DPY19L4, DRC7, DRD1, DSC2, DSG2, ECE1, EDA2R, EDEM1, EDEM3, EEF1A1, EEF1A2, EFCAB14, EFNA1, EFNA3, EFNA4, EFNA5, EFNB1, EFNB2, EFNB3, EGFR, EIF2AK3, EIF3F, ELAPOR1, ELAPOR2, ELAVL4, ELFN1, ELFN2, EMB, EMC1, EMC10, EMID1, EML3, EML4, ENPP1, ENPP4, ENPP5, ENPP6, ENTPD1, ENTPD2, ENTPD5, ENTPD8, EOGT, EPAS1, EPB41L4A, EPCAM, EPHA1, EPHA2, EPHA4, EPHB2, EPHB3, EPHB4, EPS15L1, ERAP1, ERBB2, ERBB3, ERBB4, ERGIC2, ERGIC3, ERLEC1, ERLIN2, ERMP1, ERO1A, ERO1B, ERV3-1, ERVMER34-1, ESAM, EXT1, EXT2, EXTL2, EXTL3, F11R, F3, F5, FAM171A2, FAM174A, FAM20B, FAM20C, FAM234A, FAM234B, FAS, FAT1, FAT4, FBLN1, FBN1, FGFR1, FGFR2, FGFR3, FGFR4, FGFRL1, FICD, FKBP10, FKBP14, FKBP7, FKBP9, FLRT3, FLT3, FN1, FNDC10, FOXJ3, FOXK2, FOXRED2, FRAS1, FREM2, FRRS1, FSTL1, FSTL3, FTH1, FUCA1, FUCA2, FURIN, FUT1, FUT4, FUT9, FZD1, FZD2, FZD4, FZD7, GAA, GABBR1, GABBR2, GABRA6, GABRP, GALC, GALNS, GALNT1, GALNT10, GALNT13, GALNT3, GALNT6, GANAB, GAPDH, GARIN6, GAS6, GASK1B, GBA1, GCNT1, GDE1, GDF15, GDPD5, GFRA1, GFRA3, GGCX, GGH, GGT1, GGT7, GINM1, GLA, GLB1, GLB1L, GLCE, GLG1, GLMP, GLT8D1, GNPTAB, GNPTG, GNS, GOLIM4, GOLM1, GOLM2, GP2, GPAA1, GPC1, GPC4, GPNMB, GPR107, GPR108, GPR158, GPR180, GPR39, GRIK2, GRIK3, GRM4, GRN, GTF2I, GUSB, GXYLT1, GXYLT2, H6PD, HEG1, HEXA, HEXB, HFE, HGSNAT, HJURP, HLA-A, HLA-B, HLA-C, HLA-DQA1, HLA-DQB2, HLA-DRA, HLA-DRB1, HLA-DRB5, HLA-E, HLA-F, HMCN1, HMGCR, HNRNPH1, HNRNPK, HP, HPSE, HPX, HS2ST1, HS6ST1, HS6ST2, HS6ST3, HSP90AB1, HSP90B1, HSPA13, HSPA8, HSPG2, HYAL2, HYOU1, ICAM1, ICAM5, ICOSLG, IDS, IDUA, IFNAR1, IFNAR2, IGDCC3, IGF1R, IGF2R, IGFBP3, IGSF1, IGSF3, IGSF8, IGSF9, IKBIP, IL10RB, IL13RA1, IL17RA, IL17RB, IL17RC, IL1RAP, IL22, IL27RA, IL4R, IL6R, IL6ST, INHBB, INSR, INTS12, ITFG1, ITGA1, ITGA2, ITGA3, ITGA5, ITGA6, ITGA7, ITGAV, ITGB1, ITGB2, ITGB4, ITGB5, ITGB6, ITGB8, ITM2B, IVNS1ABP, JAG1, JAG2, JAM2, JCHAIN, JKAMP, KIAA0319, KIAA0319L, KIAA1210, KIAA1549, KIAA2013, KIF24, KITLG, KLK11, KLK6, KLRG2, KREMEN1, L1CAM, LAMA3, LAMA5, LAMB1, LAMB2, LAMB3, LAMC1, LAMC2, LAMP1, LAMP2, LAMP3, LARGE1, LCAT, LCN2, LDLR, LEMD2, LEMD3, LFNG, LGALS3BP, LGMN, LGR4, LHX1, LINGO1, LINGO3, LIPA, LIPH, LMAN2, LMAN2L, LMBRD1, LMF2, LMLN, LNPEP, LOX, LOXL2, LRFN1, LRFN3, LRIG1, LRIG2, LRIG3, LRP1, LRP10, LRP11, LRP12, LRP1B, LRP3, LRP4, LRP5, LRP6, LRP8, LRPAP1, LRRC15, LRRC24, LRRC4B, LRRC8A, LRRC8B, LRRC8E, LRRTM3, LSS, LTBP1, LTBP2, LTBP3, LTBP4, LTBR, LTF, LYPD3, LYPD6B, M6PR, MAGT1, MAN1A1, MAN2A1, MAN2A2, MAN2B1, MAN2B2, MANBA, MAP1B, MAP2K1, MAP3K19, MAVS, MBTPS1, MBTPS2, MCOLN1, MED14, MEGF6, MEGF8, MEGF9, MELTF, MET, METTL9, MFAP4, MFGE8, MFSD6, MFSD8, MGAT3, MGAT4B, MGAT5, MIA3, MICA, MICB, MINPP1, MME, MMP15, MMP16, MOGS, MPZL1, MPZL2, MPZL3, MR1, MRC2, MSH2, MST1R, MUC15, MUC5AC, MUC5B, MYL1, MYORG, NAAA, NAALADL2, NAGA, NAGLU, NAGPA, NBL1, NCAM1, NCAM2, NCEH1, NCKAP1, NCLN, NCOA3, NCR3LG1, NCSTN, NDST1, NDST2, NECTIN1, NECTIN2, NECTIN4, NEGR1, NEK5, NEMP1, NEO1, NEU1, NFASC, NFKB1, NHLRC3, NIT1, NOMO3, NOTCH1, NOTCH2, NOTCH3, NPAS3, NPC1, NPTN, NPTXR, NRCAM, NRP1, NSUN7, NT5E, NTN4, NTSR1, NUDT9, NUP210, NUP62, NUP98, NXPE3, NXPH4, OCIAD1, OGFOD3, OLFM1, OLFM2, OLFM4, OLFML2A, OLFML3, OR51D1, OS9, OSMR, OSTM1, P2RX4, P3H1, P3H3, P3H4, P4HA1, P4HA2, P4HTM, PA2G4, PACC1, PAN3, PANX1, PBXIP1, PCDH1, PCDH7, PCDH9, PCDHA11, PCDHA13, PCDHA6, PCDHAC2, PCDHB14, PCDHB3, PCDHB5, PCDHGB1, PCDHGB4, PCDHGB5, PCDHGC3, PCSK6, PCSK7, PCYOX1, PDGFRL, PDLIM5, PEMT, PEX14, PGAM5, PGAP1, PGAP3, PGAP6, PHF12, PIEZO1, PIGG, PIGN, PIGO, PIGS, PIGT, PIGX, PIK3IP1, PIP, PKD1, PKD2, PLA2G10, PLA2G15, PLAT, PLAUR, PLBD1, PLBD2, PLD3, PLOD1, PLOD2, PLOD3, PLPP1, PLPP2, PLPP3, PLXDC2, PLXNA1, PLXNA3, PLXNB1, PLXNB2, PLXNB3, PLXND1, PMEPA1, PODXL, PODXL2, POFUT1, POFUT2, POFUT3, POFUT4, POGLUT1, POGLUT3, POMGNT2, POMK, POMT1, POMT2, PON2, PPIA, PPIB, PPIC, PPID, PPM1L, PPP1R3A, PPT1, PPT2, PRCP, PREX1, PRKCSH, PRNP, PROCR, PROM2, PRSS23, PRSS8, PSAP, PSAPL1, PSG1, PSG5, PSG9, PTGFRN, PTK7, PTPRF, PTPRG, PTPRH, PTPRJ, PTPRK, PTPRS, PTPRU, PTPRZ1, PTTG1IP, PUM1, PUM2, PVR, PXDN, PXYLP1, QPCT, QSOX1, QSOX2, RAET1G, RAET1L, RAMP3, RBBP4, RBBP7, RCN1, RDH11, RDH14, RECK, RET, RFNG, RGMB, RHBDF2, RNASET2, RNF122, RNF13, RNF130, RNF149, RNF43, ROBO1, RPN1, RPN2, RTN4R, RTN4RL1, RTN4RL2, RXYLT1, SCAF8, SCAP, SCARA3, SCARB1, SCARB2, SCN1B, SCNN1A, SCNN1B, SCPEP1, SCUBE2, SDK1, SDK2, SECISBP2L, SEL1L, SEL1L3, SELENON, SELL, SEMA3A, SEMA3B, SEMA3C, SEMA3E, SEMA3F, SEMA4A, SEMA4B, SEMA4C, SEMA4D, SEMA4F, SEMA5A, SEMA7A, SERINC3, SERPINA1, SERPINA3, SERPINA5, SERPINH1, SEZ6L2, SGCB, SGCE, SGSH, SHH, SHISA9, SIAE, SIDT1, SIDT2, SIGIRR, SIL1, SIRPA, SLAIN2, SLC11A2, SLC12A2, SLC12A4, SLC12A5, SLC12A6, SLC12A7, SLC12A9, SLC14A1, SLC15A1, SLC15A4, SLC1A1, SLC1A2, SLC1A5, SLC22A17, SLC22A5, SLC24A3, SLC26A2, SLC26A6, SLC28A3, SLC29A1, SLC2A1, SLC2A13, SLC2A4, SLC35A5, SLC36A4, SLC37A1, SLC38A1, SLC39A10, SLC39A14, SLC39A6, SLC39A8, SLC3A2, SLC44A1, SLC44A2, SLC45A4, SLC46A1, SLC4A7, SLC4A8, SLC5A3, SLC5A5, SLC6A14, SLC6A6, SLC6A8, SLC7A1, SLC7A2, SLC8B1, SLC9A1, SLC9A6, SLC9A7, SLC9D1, SLCO3A1, SLCO4A1, SLCO4C1, SLITRK4, SLITRK6, SMC2, SMN1, SMPD1, SMPDL3A, SMPDL3B, SNED1, SORCS1, SORCS2, SORL1, SORT1, SP100, SP2, SPCS3, SPINK5, SPINT1, SPINT2, SPPL2A, SPPL2B, SPRING1, SRPRA, SSH2, SSR1, SSR2, ST14, ST3GAL1, ST3GAL2, ST3GAL4, ST3GAL5, ST3GAL6, ST6GALNAC2, ST6GALNAC4, ST6GALNAC6, ST8SIA4, ST8SIA6, STC1, STC2, STIM1, STOM, STS, STT3A, STT3B, SUCO, SULF1, SULF2, SULT2A1, SULT2B1, SUMF1, SUMF2, SUN1, SUN2, SUSD1, SUSD2, SYPL1, SYTL2, SZRD1, TACSTD2, TAPBP, TBL1XR1, TCTN1, TCTN2, TCTN3, TENM4, TFPI2, TFRC, TGFB1, TGFB2, TGFBR2, TGFBR3, TGOLN2, THADA, THBD, THBS1, THSD4, TICAM2, TIMP1, TLE1, TLE3, TLE4, TLR2, TM2D1, TM2D3, TM9SF1, TM9SF3, TMC7, TMED4, TMED9, TMEM106C, TMEM131, TMEM131L, TMEM132A, TMEM161A, TMEM178B, TMEM179B, TMEM181, TMEM184A, TMEM219, TMEM231, TMEM245, TMEM248, TMEM25, TMEM259, TMEM26, TMEM59, TMEM62, TMEM63A, TMEM63B, TMEM63C, TMEM87A, TMEM87B, TMEM9, TMPO, TMPRSS13, TMPRSS2, TMPRSS4, TMTC3, TMTC4, TMX3, TMX4, TNFRSF10A, TNFRSF10C, TNFRSF11A, TNFRSF11B, TNFRSF19, TNFRSF1A, TNFRSF21, TOR1A, TOR1AIP1, TOR1AIP2, TOR1B, TOR2A, TOR3A, TP53I13, TPBG, TPP1, TPST1, TRAIP, TRIM13, TRPV4, TSKU, TSPAN1, TSPAN13, TSPAN15, TSPAN3, TSPAN31, TSPAN33, TSPAN9, TTC13, TTC17, TTYH3, TUBB, TUSC3, TWSG1, TXNDC11, TXNDC15, TXNDC16, TYRO3, TYRP1, UBAP2L, UBQLN1, UGGT1, UGGT2, UGT1A9, UGT2B15, ULBP2, ULBP3, UNC5B, UNC5C, UPB1, UPK3BL1, UST, VASN, VIPR1, VSIG10, VWA1, VWA7, WBP1, WDR54, WFDC2, WFS1, WNT11, WNT4, WNT7B, YIPF3, YME1L1, ZFHX3, ZNF568, ZWILCH
